Paper: PMC9996951 (part 1 of 2)
Gene lists read by software from the paper's tables and supplementary files (Rummagene). Names were converted to human gene symbols, whatever the organism studied; row order is not kept.

Column: 40659_2023_417_MOESM5_ESM.xlsx-Paired_Filtered_P0_05_FC1_2-symbol
Caption: transcriptome analysis of RNA from the donor MSCs and differentiated osteoblasts. This analysis identified 231**5**  Additional file 5: RNA array. Differently expressed genes between stem cells differentiated (21 days) or not to osteoblast
Genes (1742): A4GALT, ABCA6, ABCC4, ABHD17C, ABR, ACACB, ACADVL, ACAP1, ACAP2, ACAT1, ACKR3, ACLY, ACOT2, ACSL1, ACSS2, ACTG1, ACTN4, ACVRL1, ADA, ADAM12, ADAM19, ADAMTS1, ADAMTS6, ADAMTSL1, ADAMTSL4, ADARB1, ADCY3, ADGRG1, ADH1A, ADH1B, ADIRF, ADK, ADORA2B, AEBP1, AGL, AGPAT5, AGRN, AGT, AGTR1, AHCTF1, AJUBA, AK4, AKAP13, AKAP17A, AKR1C2, AKR1C3, AKR1C4, AKT1, ALCAM, ALDH1B1, ALDH2, ALDH3A2, ALDOA, ALDOC, ALKBH5, ALKBH7, ALOX15B, ALOX5AP, ALPK2, ALPL, ALS2, AMDHD2, AMY1A, AMY1B, ANGPT1, ANGPTL2, ANKHD1, ANKRD1, ANKRD13A, ANKRD28, ANKRD29, ANKRD33, ANKRD35, ANKRD37, ANTXR1, ANXA10, ANXA2, AOX1, AP2M1, APH1B, APLP1, APOB, APOBEC3F, APOD, APP, ARF1, ARF4, ARFGAP1, ARFGAP3, ARHGAP22, ARHGAP24, ARHGAP30, ARHGAP33, ARHGEF18, ARHGEF19, ARHGEF3, ARHGEF6, ARL4A, ARL4C, ARL6IP5, ARL8B, ARMCX1, ARMH4, ARPC4, ARRDC2, ARSJ, ASAP3, ASMTL, ASNS, ASPHD1, ASS1, ATF5, ATG4A, ATOH8, ATOSB, ATP1B1, ATP1B3, ATP5PF, ATP6V0A1, ATP6V0E1, ATP6V1A, ATP6V1B2, ATP6V1C1, ATP6V1G2, AUP1, AURKA, AURKB, AXIN2, AXL, B4GALT4, B4GALT7, B9D1, BACE2, BAMBI, BCAT1, BCKDK, BCL2, BCL2L1, BCL6, BCL7C, BDKRB1, BDNF, BEND5, BIRC5, BMI1, BMP1, BMP2, BMP6, BMPER, BMPR1B, BNIP3, BORCS7, BRD3OS, BRD9, BRI3, BRIX1, BRSK1, BTG1, BTG2, BTN3A1, BTN3A2, C17orf100, C1GALT1C1, C1QTNF5, C1QTNF9B, C1S, C1orf122, C2CD2, C5, C6orf62, C8orf34, C8orf58, CABIN1, CABLES1, CACNB2, CACNB3, CALCOCO2, CALML3, CALR, CAMK2N1, CAPN1, CAPZB, CAV1, CAVIN3, CBLB, CBS, CBX3, CBX5, CBX6, CBX7, CCBE1, CCDC167, CCDC170, CCDC68, CCDC80, CCDC85C, CCL13, CCL26, CCN1, CCN4, CCN5, CCNA2, CCNB2, CCND1, CCND2, CCND3, CCNG1, CCNO, CD14, CD151, CD1C, CD200, CD302, CD320, CD59, CD63, CD74, CD82, CD99L2, CDA, CDC20, CDC42, CDC42EP4, CDCA4, CDCA5, CDCP1, CDH15, CDH2, CDH6, CDIPT, CDK2AP2, CDK5RAP2, CDKL2, CDKN2A, CDKN2C, CDO1, CDRT4, CEBPB, CEBPD, CEBPZ, CENPT, CENPV, CEP55, CEPT1, CERCAM, CERS5, CERT1, CFAP119, CFAP300, CFD, CFI, CFL1, CFLAR, CGNL1, CHAC1, CHI3L1, CHLSN, CHM, CHPT1, CHRNA1, CHST3, CIAO1, CIAO2A, CIB1, CIRBP, CISD1, CITED4, CKAP4, CKB, CKS2, CLCF1, CLCN6, CLCN7, CLDN11, CLDN12, CLDN23, CLEC11A, CLEC3B, CLN3, CLN5, CLTCL1, CMBL, CMIP, CMKLR1, CMTM3, CMTM4, CMTM8, CNKSR3, CNN1, CNN2, CNST, CNTNAP1, COBLL1, COL10A1, COL11A1, COL12A1, COL14A1, COL16A1, COL1A1, COL4A1, COL4A2, COL5A1, COL5A2, COL6A2, COL8A1, COL8A2, COMMD5, COMP, COPS7B, COPS8, COPZ1, COQ8A, CORIN, COTL1, COX14, COX7A1, COXFA4L2, CPA4, CPB1, CPED1, CPNE8, CPXM2, CPZ, CRABP2, CRACR2B, CREBRF, CRELD2, CRIM1, CRIP1, CRIP2, CRISPLD1, CRYAB, CRYBB2, CRYZ, CSF1, CSNK1D, CSNK1E, CSNK2B, CSRNP1, CSRP1, CST3, CSTB, CSTF2T, CTHRC1, CTNNAL1, CTNNB1, CTNNBIP1, CTNS, CTSB, CTSD, CTSH, CTSK, CTSL, CTSO, CTXN1, CX3CL1, CXCL12, CYB561, CYB5R1, CYBRD1, CYGB, CYP1B1, CYP27A1, CYP2U1, CYP4V2, CYTH2, CYTH3, DAAM1, DAAM2, DACT1, DAPK2, DARS1, DBNDD1, DBNL, DCLK1, DCN, DCTN3, DDAH2, DDHD2, DDIT4L, DDOST, DDX24, DDX39B, DDX41, DDX5, DEK, DENND10, DENND2B, DENND4C, DENND5A, DENND6B, DEPP1, DESI1, DGUOK, DHCR24, DHRS3, DHRS7, DHX58, DIAPH1, DIO2, DIPK1A, DIRAS3, DNAJB12, DNAJC24, DOCK11, DPCD, DPT, DPYD, DPYSL3, DPYSL4, DRAP1, DRD4, DSEL, DSP, DTD1, DUSP10, DUSP23, DUSP3, DUSP5, DUSP6, DYNLL2, DYRK4, EBF1, EBF3, ECHDC1, EDN1, EDNRB, EEF1A1, EEF1AKMT3, EEF1B2, EEF1D, EEPD1, EFCAB7, EFHD1, EFNB2, EFNB3, EGLN1, EGR1, EHBP1, EHBP1L1, EHD1, EIF1, EIF2S3, EIF3A, EIF4E2, EIF4EBP1, EIF4EBP3, EIF4G2, ELF1, ELN, ELOB, ELOF1, ELOVL5, EMC1, EMC9, EMP1, ENC1, ENG, ENO2, ENPP1, ENPP2, ENPP4, ENPP5, EOGT, EPAS1, EPHA2, EPHB2, EPHB6, EPHX1, ERAP2, ERCC1, ERCC2, ERGIC1, ERMP1, ERRFI1, ETFB, EVA1A, EVI2A, EVI2B, EVL, EXT1, EXT2, EYA1, EZR, FADS1, FAM107B, FAM110B, FAM111A, FAM114A1, FAM149A, FAM167A, FAM171A1, FAM180A, FAM20A, FAM216A, FAM3C, FAM89A, FAM89B, FASN, FAT1, FAXDC2, FBLN1, FBN1, FBN2, FBXO10, FBXO32, FBXO33, FBXW7, FCSK, FDX2, FGF2, FGF7, FGFRL1, FHL2, FHOD3, FILIP1L, FKBP10, FKBP11, FKBP14, FKBP5, FLNB, FLNC, FMO2, FMO3, FMO4, FMOD, FN1, FNDC1, FNDC3A, FOXD1, FOXN3, FOXO1, FOXO3, FOXQ1, FRAT2, FRMD4A, FRZB, FSCN1, FSD1, FSTL1, FTH1, FXYD5, FYCO1, FZD4, FZD8, GABARAPL1, GABRE, GADD45A, GALM, GALNT1, GALNT15, GANAB, GAP43, GAPDH, GAS1, GAS6, GBA1, GCHFR, GCLC, GCNT1, GDE1, GDI1, GEM, GFM1, GFRA1, GGT5, GHDC, GHR, GINS2, GJA1, GLA, GLG1, GLI3, GLIPR1, GLIPR2, GLIS3, GLMP, GLOD4, GLRB, GLRX, GMPPA, GMPPB, GNAI2, GNG12, GNPDA1, GOLGA2, GON7, GOSR2, GPC4, GPC6, GPER1, GPHRB, GPI, GPM6B, GPNMB, GPR137B, GPR37, GPT2, GPX1, GPX3, GPX7, GRAMD2B, GRK5, GSDMB, GSTO1, GTF2H1, GTF2IRD2B, GYG1, GYPC, GYS1, H1-2, H2BC12, H4C3, HABP4, HACL1, HADH, HAGHL, HAPLN1, HAS2, HAS3, HDHD5, HDIP1, HEBP1, HECW2, HELZ2, HERC5, HERC6, HES4, HEXB, HIBCH, HILPDA, HLA-DPA1, HLA-DRA, HLA-DRB4, HLX, HMGN1, HMGN2, HMMR, HMOX1, HNMT, HNRNPDL, HNRNPH1, HOPX, HOXA2, HOXA5, HOXA6, HOXA9, HOXB2, HOXC8, HPCAL1, HPS5, HRCT1, HS1BP3, HSD11B1, HSD17B12, HSP90AA1, HSP90B1, HSPA4L, HSPA5, HSPB2, HSPB6, HSPB7, HSPBAP1, HSPE1, HSPH1, HTATIP2, HYOU1, IARS1, ICAM1, ID1, ID2, ID3, IDH2, IDI1, IDO2, IER3, IFFO1, IFI16, IFI35, IFI44, IFI44L, IFI6, IFIH1, IFIT1, IFIT2, IFIT3, IFITM1, IFNGR1, IFT25, IGF2, IGFBP2, IGFBP3, IGFBP5, IGFBP6, IGFLR1, IL11, IL17D, IL1R1, IL34, IL6, IL6ST, IL7, INF2, INHBE, INMT, INSIG1, INTS8, IRAK1, IRS2, ISCU, ISG15, ISLR, ISM1, ITGA10, ITGA11, ITGA2, ITGA5, ITGB1, ITGB2, ITGB5, ITM2C, ITPK1, ITPKC, ITPRIP, JADE2, JMJD1C, JMJD6, JOSD2, KANK2, KANK3, KAT2B, KATNAL1, KBTBD11, KCNG1, KCNIP3, KCNJ2, KCNK15, KCNMA1, KCNS3, KCTD11, KCTD15, KCTD5, KDELR1, KDELR2, KDELR3, KDSR, KHDRBS3, KIAA0513, KIAA1217, KIF13B, KIF20A, KIFC1, KITLG, KLC1, KLF13, KLF2, KLF9, KLHL21, KLHL24, KLHL3, KLHL5, KLK1, KLK3, KMT5A, KRT10, KRT19, KRT34, KRT7, KRT80, KRT81, KRTAP1-3, KRTAP1-5, KYNU, L3MBTL2, LACTB2, LAMA1, LAMA2, LAMA4, LAMA5, LAMP2, LAP3, LAYN, LBP, LDB2, LDHA, LDOC1, LEF1, LEP, LEPR, LEPROT, LGALS3, LHFPL2, LHFPL6, LIN7B, LMAN1, LMCD1, LMNA, LONP1, LOX, LPAR1, LPAR6, LPCAT3, LPIN1, LRFN3, LRMDA, LRRC32, LRRC8B, LRRN3, LSM12, LSM7, LTBP1, LTBP3, LTBR, LTC4S, LUM, LXN, LY96, LYPD1, LYPD6, LYPLAL1, LYSET, MAF, MAFB, MAGED1, MAGED2, MAMSTR, MAN1C1, MAN2A1, MANF, MAOA, MAP1B, MAP1LC3B, MAP2K2, MAP3K5, MAP4K2, MAP4K4, MAP6D1, MAPK7, MAPRE3, MARCHF4, MARCKSL1, MAT2A, MBP, MCCC1, MCL1, MCM7, MCOLN1, MCOLN2, MCOLN3, MCRIP1, MCTP1, MDK, ME3, MEGF10, MEGF6, MEGF9, MEIS2, MEST, METAP1, METTL1, METTL26, MEX3C, MFAP2, MFAP5, MGLL, MGP, MGST1, MGST2, MICAL1, MICAL2, MICU2, MID1IP1, MID2, MIF, MIMS2, MIS18BP1, MITF, MLF2, MLLT11, MLST8, MMD, MME, MMP11, MMP13, MMP15, MMP16, MMP7, MN1, MOCS1, MOSPD3, MPPE1, MPRIP, MPST, MRC2, MRGBP, MRPL11, MRPL17, MRPL34, MRPL50, MRPS6, MSMO1, MSN, MSRB1, MT1A, MT1E, MT1G, MT1X, MT2A, MTFP1, MTHFD2, MTMR11, MTMR2, MTSS1, MVP, MX1, MYADM, MYC, MYCBP2, MYDGF, MYH9, MYLIP, MYO1D, MYO6, MZT1, NAALADL1, NACC2, NARF, NAT14, NAV1, NAV2, NBL1, NCALD, NCAM2, NCK1, NCOA3, NCR3LG1, NDEL1, NDNF, NDRG1, NDRG4, NDST1, NDUFA10, NECTIN2, NEDD8, NEDD9, NEK6, NEK7, NES, NET1, NETO2, NEU1, NFE2, NFE2L2, NFIA, NFIL3, NFKBIZ, NGF, NHLRC3, NINJ2, NIPSNAP1, NKAIN2, NKIRAS1, NLGN2, NLGN4X, NMB, NME4, NNAT, NNMT, NNT, NOAZFP, NOC3L, NOCT, NOMO1, NOP2, NOTCH3, NPAS1, NPC1, NPC2, NPIPA1, NPIPB8, NPR3, NPTX1, NPW, NR1H3, NR2F1, NREP, NRG1, NRIP3, NRP1, NSMF, NT5DC2, NTAN1, NTN3, NUCB2, NUDT1, NUDT14, NUDT5, NUDT9, NUMB, OAS1, OAS2, ODC1, ODF2, OGFOD3, OLFML2A, OLFML2B, OMA1, OMD, OPTN, OSBPL10, OSBPL3, OSBPL5, OSBPL7, OSBPL8, OSGIN1, OSTM1, P2RX6, P3H1, P3H2, P3H3, P3H4, P4HA1, P4HA2, P4HB, P4HTM, PACSIN2, PAFAH1B3, PAICS, PALLD, PAMR1, PARP10, PARP12, PARP14, PARP3, PARP9, PATE3, PAXX, PC, PCBP4, PCDH18, PCDH7, PCK2, PCLAF, PCM1, PCMTD1, PCNA, PCOLCE2, PCSK1, PDE12, PDE1A, PDE1C, PDE4B, PDE7B, PDGFD, PDGFRA, PDGFRB, PDGFRL, PDIA5, PDIA6, PDLIM1, PDLIM2, PDLIM5, PDLIM7, PDPN, PDXK, PDXP, PEDS1-UBE2V1, PENK, PEPD, PER2, PERP, PFKFB3, PFKFB4, PFKL, PFKM, PFKP, PFN1, PGAM1, PGAM4, PGF, PGK1, PGM3, PHC2, PHGDH, PHLDA1, PHYH, PIGS, PIK3R1, PIK3R2, PIM1, PIP4K2A, PIP4P2, PITX1, PITX2, PKD2, PKIB, PKM, PLA2G15, PLA2G4C, PLAAT4, PLAC9, PLAUR, PLD1, PLEKHF1, PLEKHM2, PLEKHN1, PLEKHO2, PLIN2, PLK2, PLOD1, PLOD2, PLPPR2, PLSCR3, PLSCR4, PLTP, PLXDC2, PLXNA1, PLXNA3, PLXNB1, PMM1, PMP22, PNMA2, PNO1, POC1A, PODN, POFUT2, POGLUT3, POLD4, POLR1D, POSTN, POTEE, POTEF, PPA2, PPARG, PPARGC1A, PPDPF, PPEF1, PPFIA4, PPFIBP2, PPIB, PPL, PPM1D, PPM1H, PPM1K, PPP1CA, PPP1R12B, PPP1R14A, PPP1R14B, PPP2R5B, PPT1, PPTC7, PRAF2, PRAG1, PRC1, PRELID1, PRICKLE2, PRKCSH, PRMT1, PRMT3, PROS1, PRPS1, PRPSAP1, PRR3, PRR5L, PRR7, PRRX1, PRRX2, PRSS12, PRSS23, PRSS53, PRUNE2, PRXL2A, PSEN2, PSMB8, PSMC1, PSPH, PTDSS2, PTGDS, PTGER1, PTGER2, PTGER4, PTGES, PTGFR, PTGIS, PTGS2, PTH1R, PTK2B, PTMS, PTP4A2, PTPN11, PTPRA, PTPRE, PTPRF, PTPRG, PTRH2, PTS, PTTG1, PVR, PWP1, PXDN, PXMP2, PYCR1, QPRT, QSOX1, R3HDM4, RAB11FIP2, RAB11FIP3, RAB27B, RAB29, RAB31, RAB32, RAB3IL1, RAB40C, RAB7A, RAB7B, RAB9A, RABAC1, RAC1, RAC2, RAI1, RALGDS, RALY, RAMP1, RANBP3L, RAP2A, RAPGEF1, RAPGEF2, RAPGEF5, RARA, RARRES1, RARRES2, RASAL2, RASD1, RASD2, RASL11A, RASSF1, RASSF7, RBBP7, RBCK1, RBM3, RBM43, RBM4B, RBP1, RCAN1, RCAN2, RCL1, RCN1, RCN3, RCOR2, RDH10, RDH5, RELL1, RENBP, REPS2, RERG, RESF1, RETREG1, RETSAT, REV3L, RFTN2, RFX5, RFX7, RGCC, RGMA, RGS10, RGS17, RGS3, RGS4, RHOB, RIMOC1, RIN2, RLIG1, RNASEK, RNASEL, RNF114, RNF115, RNF13, RNF130, RNF144A, RNF144B, RNF150, RNF182, RNF41, RNPS1, ROGDI, ROR2, RORB, ROS1, RPL34, RPL8, RPLP0, RPS15A, RPS21, RPS24, RPS6KA2, RPS7, RRAGA, RRAGC, RRAGD, RRBP1, RRM2B, RRP7A, RSPO1, RSPO3, RTL8C, RUBCNL, RUNX1T1, RUNX2, RUSC2, S100A10, S100A16, S100A4, SAA1, SAMD11, SAP30, SARM1, SASH1, SAT1, SAV1, SC5D, SCARA3, SCG2, SCHIP1, SCML1, SCRG1, SCUBE3, SCX, SDC1, SDCBP, SDHAF3, SDHD, SEC13, SEC14L1, SEC23A, SEC24B, SEC61G, SEC63, SEL1L3, SELENON, SELENOP, SEMA4B, SEMA6B, SEPTIN11, SERINC1, SERINC2, SERPINA3, SERPINB7, SERPINE1, SERPINF1, SERPING1, SERPINH1, SERTAD4, SESN1, SETDB2, SEZ6L2, SFRP2, SFRP4, SGK1, SH2D1A, SH2D4A, SH3BGRL3, SH3D19, SH3PXD2B, SH3RF2, SH3RF3, SHISA2, SIAH1, SIAH2, SIT1, SLC11A2, SLC15A3, SLC16A2, SLC16A3, SLC16A4, SLC1A1, SLC1A5, SLC22A23, SLC22A3, SLC25A1, SLC25A12, SLC25A13, SLC25A37, SLC27A1, SLC29A1, SLC29A4, SLC2A1, SLC2A3, SLC2A5, SLC31A2, SLC35A5, SLC35E1, SLC35F5, SLC35G2, SLC38A5, SLC38A6, SLC39A8, SLC3A2, SLC40A1, SLC43A3, SLC44A1, SLC46A3, SLC5A6, SLC71A2, SLC7A1, SLC7A14, SLC7A4, SLC7A5, SLC7A8, SLC9A7, SLC9A9, SLIT3, SLK, SLMAP, SMAD7, SMG5, SMIM29, SMIM3, SMS, SMTN, SNAP25, SNRK, SNRNP25, SNRNP70, SNRPA, SNRPB2, SNTB1, SNU13, SNX14, SNX2, SNX25, SNX8, SOD2, SON, SORCS2, SORT1, SOX11, SOX9, SP110, SPACA6, SPAG4, SPARC, SPAST, SPATA18, SPC24, SPCS3, SPDL1, SPEG, SPG11, SPOCD1, SPON1, SPON2, SPP1, SPR, SPRY1, SPSB1, SQOR, SQSTM1, SRC, SREBF1, SRF, SRM, SRPK2, SRPX, SRPX2, SRSF2, SSC5D, SSH2, SSR2, ST3GAL1, ST3GAL5, ST6GAL1, ST7, ST8SIA1, ST8SIA4, STAC, STAM, STARD5, STARD7, STAT1, STAT2, STAT4, STAT5A, STC1, STEAP1, STMN2, STMN3, STN1, STOM, STON1, STRADB, STT3A, STX10, STX2, STX3, STX5, STXBP4, SULT1A3, SURF4, SUSD6, SVEP1, SWAP70, SYBU, SYNCRIP, SYNM, SYPL1, SYT11, TACC1, TACSTD2, TAGLN, TAGLN2, TAGLN3, TAP1, TBC1D15, TBC1D2, TBC1D2B, TBC1D8, TBCB, TBK1, TBL2, TBX15, TCEA1, TCEA2, TCEAL1, TCEAL4, TCEAL9, TDG, TELO2, TENM4, TENT5A, TENT5B, TES, TEX2, TFB1M, TFIP11, TFPI, TFPT, TFRC, TGFB1I1, TGFBI, TGFBR2, TGFBR3, TGFBRAP1, TGM2, THBS3, THEM6, THOC5, THRA, THY1, TIA1, TIMP2, TIMP3, TIMP4, TIPE3, TJP2, TK1, TLCD3A, TLE1, TLE2, TLE4, TLN1, TLR4, TM2D1, TM4SF20, TM7SF3, TMBIM1, TMED9, TMEM106C, TMEM119, TMEM126B, TMEM131L, TMEM132A, TMEM134, TMEM135, TMEM140, TMEM141, TMEM144, TMEM147, TMEM150A, TMEM184C, TMEM192, TMEM204, TMEM237, TMEM245, TMEM38B, TMEM45A, TMEM59L, TMEM64, TMEM97, TMSB4X, TMT1A, TMTC1, TNFAIP6, TNFRSF10B, TNFRSF14, TNFRSF19, TNFRSF1B, TNFSF10, TNFSF12, TNPO1, TNS3, TOMM34, TOP2A, TOR1AIP1, TOX2, TP53I3, TP53INP1, TP53INP2, TPD52L1, TPI1, TPK1, TPM1, TPM2, TPM3, TPP1, TRAF3IP2, TRAM2, TRAPPC2, TRAPPC8, TRIM25, TRIM38, TRIM47, TRIM9, TRIOBP, TRIP13, TRMT5, TRNP1, TRO, TRPV2, TSC22D3, TSEN2, TSPAN13, TSPAN5, TSPAN6, TSPO, TTL, TTPAL, TTYH3, TUBA1A, TUBA1B, TUBA1C, TUBA3D, TUBA3E, TUBB, TUBB2B, TUBB3, TUBB4B, TUBB6, TUFT1, TWIST1, TXNDC12, TXNDC5, TXNIP, TYMP, TYSND1, UACA, UBASH3B, UBE2C, UBE2E1, UBE2L6, UBQLN2, UBR5, UCHL1, UGGT2, UGP2, UHRF1, ULBP2, UPF3B, UPP1, VAC14, VAT1, VCAN, VCPIP1, VEGFA, VEGFB, VEGFC, VIT, VKORC1, VLDLR, VPS18, VPS26A, VPS36, VTN, VWA1, VWA5A, VWCE, WARS1, WASF3, WASL, WBP1L, WDR1, WDR12, WDR18, WDR19, WDR45B, WDR54, WDR7, WDR75, WDR81, WHR1, WIPF1, WLS, WNT5B, XBP1, XPC, XXYLT1, YBX3, YIF1B, YRDC, YWHAE, YWHAH, ZBTB16, ZBTB20, ZC3H12C, ZCCHC14, ZCCHC24, ZDHHC18, ZDHHC5, ZEB2, ZFHX4, ZFP36L1, ZFP36L2, ZFR, ZFYVE26, ZHX3, ZMAT3, ZMPSTE24, ZMYM6, ZNF106, ZNF219, ZNF331, ZNF385D, ZNF395, ZNF423, ZNF436, ZNF586, ZNF622, ZNF773, ZNF800, ZNHIT6, ZNRD2, ZYX, ZZEF1

Column: 40659_2023_417_MOESM3_ESM.xlsx-Osteo_vs_MSC_Array2_hypo_er_txt-1_UCSC_NAME
Caption: a significant (adjusted p ≤ 0.05) change in their methylation (Fig. 2A) (Additional file **3**)  Additional file 3: CPG list and overlapping genes. List of differently methylated CPGs associated to osteoblast differentiation and their overlapping genes
Genes (1226): A4GNT, AADACL4, ABCA13, ABCA4, ABHD3, ABI3BP, ABTB2, ACACA, ACLY, ACTA2, ACTL8, ACTN1, ACTRT1, ADAM19, ADAMTS12, ADAMTS13, ADAMTS14, ADAMTS17, ADAMTS2, ADAMTS3, ADAMTS8, ADAR, ADCY4, ADGRF4, ADGRL4, ADIPOQ, ADM5, ADPRHL1, ADRA2B, AEBP1, AFAP1, AFF4, AGAP2, AGO2, AGO4, AGRN, AHCYL1, AHDC1, AK5, AKAP1, AKR7L, ALAD, ALDH1A3, ALG12, ALPK2, ALPL, AMBRA1, AMPD3, ANAPC2, ANGPT1, ANGPT4, ANK1, ANK3, ANKFN1, ANKRD1, ANKRD10, ANKRD44, ANKRD6, ANO6, AOX1, APBB2, APOL2, APOL6, AQP4, ARF1, ARFGEF3, ARFIP2, ARHGAP1, ARHGAP15, ARHGAP22, ARHGAP26, ARHGEF10, ARHGEF10L, ARHGEF19, ARID5B, ARL15, ARMC7, ARMS2, ARSB, ARSD, ASAP1, ASB1, ASB13, ASB2, ASIC5, ASTL, ATAD3A, ATF6B, ATG5, ATG7, ATM, ATP10A, ATP10D, ATP2A1, ATP6V0D1, ATP6V1H, ATP8B3, ATP8B4, ATP9A, ATXN7L1, AUTS2, B4GALNT4, B9D1, BABAM2, BASP1, BATF, BBS9, BCAS4, BCAT1, BCL2L14, BCL2L15, BCL6, BCOR, BEND5, BEND6, BHLHA9, BICD2, BICRA, BIN3, BLCAP, BMF, BNC2, BOC, BORCS6, BRCA1, BRICD5, BRINP2, BRPF1, BRS3, BSG, BSND, BTBD19, BTN1A1, C10orf105, C11orf24, C14orf93, C16orf90, C1QA, C1orf159, C6, C8orf34, CA12, CA9, CACNA1C, CACNA1D, CACNA1H, CACNA2D2, CACNB2, CAMKK1, CAMTA1, CAPN2, CARNS1, CASS4, CASTOR1, CASZ1, CAVIN4, CBX1, CCDC12, CCDC190, CCDC85C, CCL13, CCL2, CCL24, CCN1, CCNY, CD200R1, CD248, CD36, CD82, CD9, CD96, CDA, CDC42, CDC42BPB, CDC42EP3, CDH13, CDHR4, CDK15, CDKAL1, CDR2, CDRT4, CELF3, CELF4, CELSR1, CENPA, CENPF, CENPH, CEP41, CEP85, CFAP100, CFAP119, CHD2, CHGA, CHI3L2, CHN2, CHRDL2, CHRM1, CHRM5, CHRNA6, CHRNA9, CHST15, CLASP1, CLEC16A, CLIP1, CLMP, CLU, CMIP, CMSS1, CMTM1, CMTM2, CMYA5, CNIH2, CNKSR3, CNNM1, CNTN5, COA1, COBL, COL11A2, COL12A1, COL14A1, COL16A1, COL18A1, COL1A1, COL4A2, COL6A1, COPS8, CORO1C, COX6B2, CPED1, CPNE4, CPNE5, CREB3L1, CREB3L2, CREB3L3, CREBBP, CRH, CRIM1, CRTC3, CRYBB1, CSF1, CSF2, CSGALNACT1, CSNK1E, CSPG4, CSRP1, CTDSPL, CTSK, CUEDC1, CUL1, CUX1, CXCL12, CXCL14, CXCR2, CXXC5, CYB5R3, CYBRD1, CYFIP1, CYGB, CYRIA, CYRIB, CYTH3, DAAM1, DAAM2, DAB1, DAP, DAXX, DCAF5, DCHS2, DCP2, DDAH1, DDC, DDR1, DDX28, DDX42, DEFB132, DENND2B, DENND2D, DENND3, DENND4A, DGKB, DGKH, DGKI, DGKZ, DHCR24, DHRS3, DIAPH3, DIDO1, DIO1, DIP2C, DIPK1A, DIXDC1, DLC1, DLST, DMKN, DNAH17, DNAJB6, DNHD1, DNM3, DOCK5, DOK2, DPF3, DPYSL2, DRC5, DSG3, DST, DTNA, DTYMK, DUSP5, DVL1, DVL3, DYNC1H1, DZIP1, EAF1, EBF3, ECE1, EFCAB11, EFCAB14, EHD1, EHF, EHMT1, EIF3G, EIF4EBP1, EIF5B, ELF5, ELK3, ELL, ELOC, EMC8, EME2, EML1, EMP3, ENC1, ENDOD1, ENGASE, ENTPD1, ENTPD6, ENTREP2, EOGT, EPB41, EPHA2, EPHB2, EPHX1, EPN1, EPS15L1, EPS8, ERBB4, ERC1, ERC2, ERGIC1, ERN1, ESYT2, ETNK2, ETV6, EVA1C, EVC, EVC2, EXOC8, EXOSC7, EXT2, EXTL1, EYA4, F5, FADS2, FAF1, FAM117A, FAM174B, FAM193A, FAM20C, FAM221B, FAM50B, FAM53B, FAP, FARS2, FARSA, FAT1, FBH1, FBN1, FBXL7, FBXO6, FBXW8, FGF1, FGF17, FHIP2A, FHL2, FIBCD1, FIBP, FKBP5, FLNB, FLOT1, FMN2, FMNL2, FNDC3A, FNDC3B, FOLR1, FOXI3, FOXK1, FOXN3, FOXP1, FRMD4A, FRMD5, FSIP1, FSTL4, FTO, FUCA1, FYB2, FYN, FZD4, FZD5, GABBR2, GAL3ST1, GALNS, GALNT10, GALNT15, GALNT18, GALNT2, GALNT5, GALNTL6, GATB, GCLM, GCNT2, GDPD5, GET4, GFPT2, GGACT, GGCT, GIPC2, GJD4, GLI2, GLIS1, GLS, GLYAT, GMDS, GNE, GNG12, GOLGA3, GPC6, GPNMB, GPR157, GPR176, GPR183, GPR37L1, GPR88, GRAMD1B, GRAMD2B, GRAMD4, GRB10, GRB14, GRB2, GREB1, GRIA4, GRK5, GRM3, GSTT4, GTF2F2, GTF2IRD1, GTF3C1, GTPBP1, GUCY1A2, H2BW1, H6PD, HAUS7, HCN2, HDAC4, HDAC9, HEATR4, HECW2, HEXD, HHAT, HIC1, HIF1A, HIP1R, HIPK2, HIVEP3, HK1, HKDC1, HLF, HOATZ, HOXB3, HOXC13, HOXD10, HOXD3, HPCAL1, HPD, HRH1, HS3ST1, HSD11B1, HSPB3, HSPG2, HTR3A, HTRA1, HYDIN, IFFO1, IFITM1, IFITM2, IFNGR1, IFT122, IFT20, IGF1, IGF1R, IGF2BP2, IGF2R, IGFBP7, IGFN1, IGSF9, IL19, IL1B, IL1RN, IL20RA, IL31RA, IMMP2L, IPO5, IQCN, IQGAP1, IRAG1, IRF5, IRF7, ITGA11, ITGA5, ITGAE, ITPK1, ITPKB, JADE2, JPH2, KAT6B, KCNJ4, KCNK1, KCNK2, KCNK3, KCNMA1, KCNMB2, KCNQ1, KCNQ5, KCNS1, KCTD10, KCTD5, KDM2A, KDM4C, KERA, KIAA0232, KIAA0319L, KIAA0513, KIAA0753, KIAA1217, KIAA1549, KIF13A, KIF13B, KIF25, KIF3B, KIF5C, KIRREL3, KLC1, KLF12, KLF15, KLHDC7A, KLHL25, KLHL26, KLHL29, KLHL3, KLHL5, KMT5A, KNDC1, KRCC1, KREMEN2, KRT16, KRT23, KRT31, KRT80, KRTAP1-1, KRTAP2-1, LAMA2, LAMB3, LAMC1, LARP7, LARS2, LASP1, LDHA, LDHB, LDLRAD2, LDLRAD3, LEPR, LETM1, LGALS12, LGALS3, LGALS3BP, LHFPL6, LIMD1, LIMS2, LIN28B, LIPC, LMCD1, LMOD2, LNPEP, LNX1, LOXL1, LPAR5, LPCAT3, LPIN1, LPP, LRBA, LRCH1, LRIG1, LRMDA, LRP1, LRP11, LRRC42, LRRC8D, LRRFIP1, LSMEM1, LSP1, LTBP1, LTBP2, M1AP, MAB21L4, MACF1, MACROH2A1, MAD1L1, MAFF, MAML1, MAML3, MAP1LC3B2, MAP3K20, MAP3K5, MARCHF4, MASP1, MBNL2, MCC, MCCC2, MCMBP, MCOLN2, MCU, ME3, MED12L, MEF2A, MEFV, MEGF6, MET, MFAP4, MFAP5, MGAT5, MGLL, MGRN1, MGST1, MICAL2, MINDY4, MIS18A, MIS18BP1, MITF, MLLT1, MMP2, MMP7, MOB1B, MOCS1, MORN1, MPG, MPP4, MPZL1, MRAS, MSRA, MTA1, MTHFD1L, MTSS1, MTSS2, MVD, MXRA8, MYH3, MYL3, MYL6B, MYL9, MYLK, MYO10, MYO1E, MYOF, NAA11, NAA60, NALCN, NALF1, NAV2, NBAS, NCAPD2, NCEH1, NCK1, NCKAP5, NCOR2, NCS1, NDEL1, NDFIP2, NDRG1, NECTIN4, NEIL1, NEK6, NEURL3, NFXL1, NGF, NGFR, NHEJ1, NHSL3, NIBAN2, NID1, NID2, NINJ2, NKAIN2, NLRP1, NNMT, NOL10, NOL4L, NOS1AP, NOSTRIN, NOVA2, NPEPPS, NPFFR1, NPY2R, NR1D2, NR1H3, NR5A2, NREP, NRL, NSMAF, NSMCE2, NT5C2, NTM, NUAK1, NUPR1, NXN, OGDH, OLAH, OR2F2, OR4K13, OR51T1, ORAI2, OSBPL5, OTOF, OTUD3, OTUD7B, OXR1, OXSR1, OXT, P4HA2, PADI3, PALLD, PAPPA, PARD3, PARD3B, PARN, PARP4, PATE4, PAX3, PBRM1, PBX1, PCCA, PCDH19, PCDH9, PCDHGA4, PCED1B, PCGF3, PDCD1, PDE4C, PDE6B, PDE7B, PDGFC, PDLIM1, PDXK, PDYN, PDZK1, PDZK1IP1, PDZRN3, PELI2, PER1, PER3, PFKP, PGS1, PHACTR2, PHKG1, PHLDB2, PIGV, PIK3C2B, PIK3CD, PIK3R6, PITPNM2, PITPNM3, PKD1L1, PKM, PLA2G5, PLAGL1, PLAUR, PLCB4, PLCE1, PLEKHA2, PLEKHA5, PLEKHA6, PLEKHF1, PLEKHG5, PLEKHG6, PLEKHH2, PLEKHH3, PLEKHM3, PLP1, PLXDC1, PLXNA2, PLXNA4, PLXNB2, PLXNC1, PMAIP1, PMM1, PMP22, PNOC, PNPLA1, PNPLA7, PODXL, POLDIP2, POLQ, POSTN, POU2F2, PPARGC1B, PPFIA4, PPIL1, PPM1H, PPP1CC, PPP1R21, PPP1R3D, PPP2R2D, PRAG1, PRAM1, PRCP, PRDM10, PRDM11, PRDM15, PRDM16, PRDM6, PRELP, PREX1, PRICKLE2, PRKACA, PRKAG2, PRKCA, PRKCH, PRKD2, PRKG1, PROSER2, PRPH2, PRR5L, PRRX2, PRSS22, PRSS50, PRTFDC1, PRUNE2, PSD3, PSMD8, PSMD9, PSMG3, PSORS1C1, PTGDR, PTH1R, PTK2B, PTPN14, PTPRE, PTPRG, PTPRR, PURG, PXDN, PXT1, PYGM, PYROXD2, QTGAL, R3HDM4, RAB19, RAB1A, RAB3B, RABIF, RAI1, RALA, RAMP1, RAP2A, RAP2C, RAPGEFL1, RASA3, RBBP5, RBFOX3, RBM19, RBM20, RBM5, RBMS1, RBPJL, RBPMS, RCSD1, RD3, REC8, REG1A, RERE, RFTN1, RFX2, RGS1, RHBDL2, RHBG, RHCG, RHOBTB2, RHOBTB3, RIN1, RIN2, RIN3, RNF121, RNF128, RNF150, RNF166, RNF216, RNLS, RO60, ROR2, RORA, RPA3, RPH3A, RPL10L, RPS5, RPS6KA2, RPS6KA6, RPTOR, RREB1, RTN4RL1, RUMY1, RUNX2, RYK, S100A4, SAMD10, SAMD4A, SAMD4B, SBF2, SCG5, SCHIP1, SCN8A, SCNN1A, SCNN1G, SCOC, SCYL3, SDC4, SDK2, SEC14L5, SEC16B, SECTM1, SELENOI, SELENOO, SEMA3F, SEMA6D, SERGEF, SERINC5, SERPINB12, SERPING1, SF3B3, SFI1, SFTPB, SGCD, SGIP1, SH2D6, SH3BP4, SH3D19, SH3GL1, SH3PXD2A, SH3PXD2B, SH3RF3, SH3TC2, SHLD1, SHROOM3, SIK3, SIPA1L1, SKI, SLA2, SLC13A4, SLC14A1, SLC16A1, SLC17A7, SLC1A3, SLC1A7, SLC22A11, SLC22A15, SLC22A23, SLC24A4, SLC25A13, SLC27A2, SLC35D4, SLC38A4, SLC39A8, SLC3A2, SLC44A4, SLC45A1, SLC49A3, SLC61A1, SLC6A6, SLC8A1, SLCO3A1, SLIT3, SLMAP, SLX4, SMAD3, SMAD4, SMAD6, SMAD9, SMARCD2, SMG6, SMG9, SMIM3, SMOX, SMURF1, SMYD3, SNAP47, SND1, SNTB1, SNX21, SNX6, SOD3, SORBS2, SORL1, SPAG16, SPARCL1, SPART, SPG11, SPG7, SPIDR, SPIN1, SPMIP3, SPMIP4, SPOP, SPRED1, SPRED2, SPTBN1, SPTBN4, SQOR, SRCIN1, SRGAP3, SSPN, ST13, ST3GAL6, ST6GALNAC2, ST6GALNAC5, ST7L, STARD13, STARD3NL, STAT5A, STEAP2, STIM1, STK10, STK24, STK40, STON1, STON1-GTF2A1L, STX18, SUFU, SUSD6, SVBP, SVIL, SYCE2, SYN2, SYNE2, SYNGAP1, SYNJ2, SYNPO, SYT1, SYT12, SYTL3, TACC2, TACR1, TACR2, TANGO6, TARS3, TAS2R14, TBC1D2B, TBC1D4, TBC1D5, TBC1D8, TBCD, TBX19, TBX2, TCEA2, TCERG1L, TCOF1, TCP11L1, TCP11L2, TEAD1, TEDC2, TEF, TENM4, TENT5B, TEX29, TG, THBS2, THRB, THY1, TICAM2, TIMM23, TIMP1, TIMP3, TINAGL1, TKFC, TLE1, TLE3, TLN2, TLR1, TM4SF4, TMCO5A, TMEM131L, TMEM201, TMEM244, TMEM245, TMEM263, TMEM94, TMOD3, TMPRSS6, TNC, TNIK, TNNI2, TNRC18, TNRC6A, TNS1, TNS2, TNS3, TNXB, TOLLIP, TOM1L2, TPCN2, TPM3, TPT1, TRAF3IP2, TRAPPC12, TRAPPC9, TRERF1, TRIM17, TRIM35, TRIM40, TRIM59, TRIM61, TRIML2, TRIO, TRIP4, TRPC4, TRPM3, TRPM8, TRPV2, TSC2, TSC22D2, TSEN2, TSPAN11, TSPAN16, TSPAN9, TTC27, TTC39C, TTC7A, TTC7B, TTLL10, TTYH3, TULP4, TUT4, TXNRD1, TYRO3, UACA, UBASH3B, UBE2E1, UBE2E2, UBE2L6, UBE2M, UBE3B, UBXN7, UHRF1, ULK4, UMODL1, USP34, USP44, UVSSA, VAC14, VAV2, VAX1, VEGFA, VEPH1, VEZT, VOPP1, VPS13B, VPS13D, VPS41, VPS52, VSX2, VTI1A, WASF3, WASHC5, WBP1L, WDFY1, WDR25, WDR27, WDR33, WDR45B, WDR48, WNT5A, WRNIP1, WWC2, WWOX, WWTR1, XPNPEP1, XPO6, XYLT1, YIPF4, ZACN, ZBTB16, ZBTB18, ZBTB2, ZBTB38, ZBTB47, ZC3H3, ZC3H6, ZDHHC14, ZDHHC23, ZFHX3, ZKSCAN1, ZMAT3, ZMAT5, ZMIZ1, ZMYM4, ZNF136, ZNF365, ZNF385B, ZNF438, ZNF483, ZNF565, ZNF608, ZNF620, ZNF688, ZNF710, ZNF776, ZNF827, ZP3, ZRANB3, ZYX
